Source: Rummagene, which extracts columns of genes from supplementary tables. Genes are given as human symbols even where the study used another organism, and not in the table's order.

Genes (8): CD28, CCR4, CCR6, CXCR5, CD4, CXCR3, BCL6, CD44
Column: v1.xml-Table_3-Specificity

Paper: PMC9524838
